Paper: PMC10724248
Gene lists read by software from the paper's tables and supplementary files (Rummagene). Names were converted to human gene symbols, whatever the organism studied; row order is not kept.

Column: 41598_2023_Article_48475.nxml--Level
Caption: words against one encrypted rule word with the same size is presented in Table **7**  Required number of gates per each level in the hybrid matching process of N plain 8-bit words with a single encrypted word rule with the same sizeL1L21L22L23L31L32...L3x
Genes (5): CYRIB RPL21 RPL22 RPL23 RPL32
